Paper: PMC12142011
Gene lists read by software from the paper's tables and supplementary files (Rummagene). Names were converted to human gene symbols, whatever the organism studied; row order is not kept.

Column: ijp-20-181.nxml-Table_3-Unnamed_12
Genes (16): PEX11G PEX13 PEX10 PEX7 PEX14 PEX12 PEX19 PEX11A PEX3 PEX11B PEX1 PEX5 PEX2 PEX16 PEX26 PEX6
